Paper: PMC11887664
Source: Rummagene, which extracts columns of genes from supplementary tables. Genes are given as human symbols even where the study used another organism, and not in the table's order.

Column: MOL2-19-899.nxml-Table_1-Regulated_targets
Genes (30): CYC1, NFKB1, PPM1H, PTEN, SFN, STMN1, MET, SMAD5, GLI1, EIF4G2, TP53, SAP30L, FUBP3, PKM, ZNF596, AKT1, PTCH1, CHD7, MYD88, CDH1, ROCK1, SIK1, FOXL1, PPARGC1A, SUZ12, LZTS1, PURA, YY1AP1, YAP1, NLRP3

Column: MOL2-19-899.nxml-Table_2-Gene_ID
Genes (12): ELL2, G3BP1, HDAC3, KDM4C, REST, IL6, PBX3, IRF1, BIRC7, TLR3, EGR1, TSLP

Column: MOL2-19-899-s003.xlsx-Sheet1-Supplementary_Table_3_Gene_lists_for_different_types_of_CNVs
Genes (141): ME3, FZD4, PPP1R3B, CNOT4, HIKESHI, LEP, CALU, AKR1B15, PICALM, CST2, PNPLA5, UBE2H, STEAP1B, TTLL12, SLC13A4, HYCC1, RAB11FIP4, PRCP, AHCYL2, KLF14, MKLN1, GARIN1A, IRF5, TRIM64B, IGF2BP3, CCDC81, OR2T11, ATP6V1F, ZNF701, BPGM, CCDC126, EVI2B, LRGUK, CDCA7L, CNTNAP3B, FAM181B, IMPDH1, RAPGEF5, RBM28, NOX4, STRIP2, IL6, SMKR1, SLC35B4, OR52N5, MCAT, SSMEM1, AGBL3, RAB30, WDR91, TSPO, EFCAB6, DDIAS, SPATA31A5, SYTL2, NUP205, GPNMB, TMEM126A, TRA2A, CPA5, CREBZF, SPATA31A6, CTSC, TSPAN33, OR2T35, MEST, METTL2B, TRIM49C, TMEM135, PSG7, MALSU1, NUP42, TRIM49D2, STRA8, KLHDC10, TSGA13, GRM5, SPATA31A7, CCDC90B, TRIM77, CCDC89, PODXL, PLXNA4, RAB38, CNTNAP3C, SULT4A1, UBTFL1, NRF1, CPA1, OPN1SW, CPA2, TOMM7, TRIM64, COPG2, SCUBE1, S100B, SPMIP1, PCF11, ZNF600, OMG, CHCHD3, TMEM209, CCDC136, LRATD1, ACP7, NAALAD2, TNPO3, STMP1, TRIM49D1, TMEM126B, PRRT4, KLHL7, SP4, CYREN, CCDC83, ZNF808, CALD1, FAM180A, TRIM49, CPA4, EVI2A, FLNC, EED, GARIN1B, ZC3HC1, KCP, ZNF611, AKR1B1, CEP41, SMO, MPPED1, TMEM140, CST1, FAM221A, AKR1B10, TYR, PRSS23, ANKRD42, HILPDA, DNAH11, ZNF83

Column: MOL2-19-899-s003.xlsx-Sheet1-Unnamed_1
Genes (591): SGCD, OR11L1, RPL38, RFT1, MRPL55, CXXC5, CTXN3, ZMAT2, OR2T10, SPINK13, ARL17A, TIGD6, TCERG1, H3-3A, KIAA0825, FAM53C, PCDHA2, TGFBI, WNT9B, WDR36, WDR55, HDAC3, KRTAP5-1, SPINK9, FAM174A, MYOT, CACNB1, ARL14EPL, CDKL3, TMED7, BRD8, PROK2, SLCO6A1, PCDHGA12, KIF3A, GPR150, CCDC192, PPARGC1B, TTYH2, OR2AK2, OR2T4, KIF20A, HBEGF, LNPEP, BIRC7, CDC42BPA, LYRM7, PCDHB9, STARD4, NME5, MINAR2, PCDHAC1, SLC6A7, SLC26A2, OR2M5, TYRP1, GARIN3, DND1, MACROH2A1, CYSTM1, FCHSD1, GDF2, GM2A, SOWAHA, BDH1, FBXO38, CCNJL, CAMK4, CETN3, OR2L3, LEFTY2, LSM11, IK, RPS14, FBXL17, FNDC9, NKAIN4, POLR3G, LVRN, C5orf52, PCDH1, TICAM2, ZCCHC10, PCDHB13, TDRP, TRPC7, SPARC, SRI, CDC23, STAC2, NDFIP1, REEP2, PCDHA9, CNIH4, C1orf35, LOX, AQP9, DCTN4, ENAH, MACIR, PTTG1, EPB41L4A, LEFTY1, PGGT1B, PCDHGB4, ARSI, NUP133, TLR3, IRGM, POU5F2, GABRB2, KRTAP5-4, KDM3B, FAM81B, OR2T11, PAIP2, DMXL1, IGIP, STUM, CHD1, NRG2, GDF9, ARL5C, MCTP1, FAXDC2, OR2M7, NR2F1, YTHDF1, OR14A16, SLC36A1, PCDHB5, RAPGEF6, ANKHD1, HSPA9, EHD3, HTR4, MPDZ, FTMT, SKIC3, HELZ2, TMED7-TICAM2, EBF1, RHOU, RNF145, OR2AJ1, CSF2, ARF1, ETF1, IL9, LYSMD3, AQP12A, OBSCN, GPRC5C, IL4, PCDHA6, H2AC25, CDO1, PCDHGC3, LBR, RAD50, GPRIN2, RPRML, PPP1R2B, CLINT1, NPY4R, OR2T35, PCDHGC4, PPDPF, SIL1, ARRDC3, ISOC1, EFNA5, GMEB2, PCDHB1, RAB4A, PSEN2, WNT8A, ACSL6, UBLCP1, PPIP5K2, WNT3, TAF7, BTBD17, ABLIM3, KIF19, PCDHB3, OR2M4, DSN1, PRR16, EGR1, ALKBH1, POU4F3, ZNF211, GDF10, PTPN20, DIAPH1, ARHGEF37, OR2T27, PCDHA12, THG1L, CAST, ANTXRL, NIPAL4, CD300C, PCDHA5, ERAP2, POLR3A, MEFV, SDE2, NSF, SLTM, OR14C36, PCDHGA6, SLC25A48, VDAC1, GLRX, PCDHGA9, SAP30L, PURA, SOX30, FAM170A, NDUFA2, FBXO28, MEGF10, RHOBTB3, LRRC37A2, SLC25A2, MYOZ3, OR2T3, ITPKB, OR2G6, MAN2A1, JAKMIP2, PDE6A, YTHDC2, STK32A, SLCO4C1, STEAP4, PCDHB2, CEP120, SKP1, HMGXB3, PCDHA10, ZNF200, TCOF1, CDX1, SMIM32, KCNQ2, CDC25C, PCDHGA11, TPGS2, EPHX1, GALNT10, PCDHGB1, RGMB, OR2L5, OR2T33, ADAM10, SLC23A1, PROB1, HSD17B4, ADRB2, SNCAIP, RNF187, MZB1, H2BC26, SLC4A9, SPINK6, OR2T34, GNPDA1, MBLAC2, CAMLG, FAM13B, FGF1, DNAJC18, TMEM232, HAVCR2, SYT15, SEMA6A, PCDHGB5, PCDHGA2, PCDHGA1, PCDHA8, MIXL1, MRPL22, PCDHGA3, PCDHGB6, ELL2, OR2M3, CCSAP, SLC27A6, LEAP2, SPATA9, ATG12, TRIM11, MATR3, PFDN1, SMIM3, FSTL4, SPINK14, PYCR2, DCANP1, LARP1, PCBD2, HMHB1, KLHL3, TRIM58, SRMS, SRP9, PTK6, WNT9A, ARHGAP26, HNRNPA0, ECSCR, OR2T12, ANXA8L1, GLRA1, LIN9, GRAMD2B, PAM, ARB2A, TTC1, LRRC37A, MED7, GABRA6, SPATA24, SPINK1, PRELID2, PCDHA4, PCDHGA10, ZNF300, GRXCR2, SHROOM1, ALDH7A1, FAM149A, CCDC69, TIMD4, CNIH3, SLC25A46, PCDHB8, TNIP1, SNAP47, CD300E, PKD2L2, MFAP3, LRRTM2, CNOT8, SPINK7, G3BP1, CHSY3, PCDHGA7, SCGB3A2, CAMK2A, C5orf15, STMN3, SLC12A2, ARL17B, SMAD5, KCNN2, PCDHGB2, PCDHB16, PCDHA1, OR2T2, HINT1, SNX2, KCTD16, ZNF678, LECT2, CCNI2, NDST1, AP3S1, ADRA1B, TRIM36, SAR1B, GPR27, KRTAP5-6, PLAC8L1, ARFGAP1, CDC42SE2, PCDHA7, CST2, PCDHGA8, JADE2, LURAP1L, ZNF474, FABP6, ACBD3, LARS1, RFESD, REEP5, LIPC, OR2M2, URB2, COQ8A, PCDHGA4, PCDHB14, FEM1C, TSSK1B, PCDHA3, IL3, FAM47A, TIFAB, CD300LD, MARCOL, IL17B, MEIKIN, SLF1, HELT, PPP2CA, IL12B, UBE2B, RBM27, PCDHGC5, CCDC112, TAF5L, CSF1R, RPL19, PCDHB6, PCDH12, OR2T6, WNT3A, RBP3, PPP2R2B, KRTAP5-3, OR2L13, DLG5, PSD2, HAND1, SRP19, IL5, APBB3, PARP1, FBXO25, MCC, XTBD1, HARS2, C5orf24, CATSPER3, PCSK1, DTWD2, YIPF5, GRIA1, C1QTNF2, PCDHB10, C5orf63, ABCB10, OR2W3, PRSS38, PWWP2A, COMMD10, STING1, GFRA3, CSNK1G3, CSNK1A1, SPMIP10, SMIM33, SPINK5, SLC35A4, FER, SNX24, PCDHB7, OR2T29, PHAX, SPINK4, AFAP1L1, DDX46, ZNF608, FAM114A2, JMJD4, HARS1, TRIM17, TCF7, DNAI2, ATP10B, CD14, PDLIM4, SRD5A2, SH3TC2, LIX1, AFF4, ARSK, HAVCR1, FNDC11, PJA2, CD300LB, PCDHA13, RGS6, DPYSL3, KIF4B, RIOK2, NMUR2, IBA57, MINDY2, H3-4, APC, PCDHB11, PRDM6, SRFBP1, RNF14, TNFAIP8, PCDHA11, GUK1, FBXL20, ARAP3, UBE2D2, DEGS1, ADAMTS19, NVL, PCYOX1L, NEUROG1, TMCO6, OR1C1, SLC36A3, GPR142, CD300A, CXCL14, PRRC1, RBM22, SYNPO, ZNF732, PITX1, PCDHGA5, CD74, AQP12B, LMNB1, DELE1, EEF1A2, ADAM19, TSLP, P4HA2, PCDHGB3, ACTA1, FNIP1, OR2T1, GOSR2, ITK, CYP2D6, HSPA4, ERAP1, CTNNA1, FBN2, FAT2, GRPEL2, WDR26, KRTAP5-5, ATOX1, RPS24, IL13, DCP2, SLC22A5, OR2L8, SPRY4, PCDHB15, SPOCK1, ST8SIA4, TXNDC15, GJC2, ANXA6, CST1, EIF4EBP3, KRTAP5-2, SLU7, UQCRQ, SLC36A2, OR2T8, SEC24A, PCDHAC2, SH3RF2, C5orf46, PCDHGB7, CHRNA4, GEMIN5, NR3C1, ANKHD1-EIF4EBP3, GIN1, CYFIP2, IRF1, TMEM63A, NREP, ZBED8, OR2T5, OR2L2, SLC22A4, GPX3, GPR151, PCDHB12, PDGFRB, PPIC, PCDHB4, ADGRV1, SRA1

Column: MOL2-19-899-s003.xlsx-Sheet1-Unnamed_2
Genes (80): THSD4, RLN2, SCART1, ADNP, PTPRN2, CYP2E1, TRIM5, SEMA6D, BANK1, MTAP, PSG6, PXDNL, CERK, UBE2W, STK31, NF1, RSU1, SNX1, GCSAML, CBR4, DGKB, INTS12, TRPS1, PDE4D, RDH8, PRR16, KIR3DL1, KLHDC4, BRWD3, NRXN3, NCALD, DLGAP2, OR6T1, SMARCE1, CSMD3, AGAP1, PRKCH, TMEM232, KCND2, TRAF7, TSC2, RALGAPA2, NRG1, ZNF407, OR52N1, CIAO2A, FER, PARD6G, PNPLA3, DTWD2, BCO2, RAB27A, MX2, GSTCD, ZNF609, LPP, KSR2, CCDC146, RLN1, S100Z, ADAMTSL1, SAXO1, AOC1, BCAP29, CASKIN1, CMPK2, SLC37A3, CATSPERT, GMDS, RSL24D1, CDH7, GRAMD4, COL25A1, ATF7IP2, PKD1, KPNA4, SH3YL1, ZCCHC7, TIPE3, CHORDC1

Column: MOL2-19-899-s003.xlsx-Sheet1-Unnamed_3
Genes (129): CFAP47, PLXDC1, TRIOBP, NTM, USP50, PIK3C3, FADS6, ZNF488, GALNT2, DLG5, TMEM72, TSC22D3, KLKB1, TMEM107, PDE11A, DST, PICALM, ZNF28, RCAN2, AADAC, GTF2A1, DOCK8, PLAG1, CD300LF, TBC1D22B, TRPM7, KHDRBS2, BFSP1, REST, VIPR2, BAG1, CADPS2, CD36, C5AR2, PTGR2, TDRP, SOST, SLFN14, ALDH1A2, HTT, ADAM22, NEURL1B, SNCAIP, RNF111, CAPN14, CHRM3, ZNF410, RTEL1, PBX3, ARHGAP22, RTF1, MED1, FXN, FHIT, TRIP12, SLIRP, ST6GAL1, SYMPK, SIPA1L1, CARD16, ICA1, SFMBT1, CYP4V2, ZNF134, CYYR1, KIAA1328, TUSC3, PRKCD, C6orf163, SMIM8, NPRL3, TSNARE1, TCF20, FHOD3, CCDC102B, ADPRHL1, CPED1, TMEM132B, FAM178B, LINGO2, RSPH6A, ADGRL3, MYOM2, TMEM217, KANSL1, ZMYND8, KIF1A, FDXR, SLFN12L, DMRT1, SNW1, ERC1, SPSB4, RAPGEF6, TMX3, XPO6, EIF4E3, ACSL1, SGCD, DUSP8, NAGK, EFCAB6, CHL1, C5AR1, KCNT1, ZNRF2, NDRG3, MPPED1, AHSA1, ISM2, GPHN, JRKL, CTNNA2, DCUN1D2, KIF26B, CAMSAP1, CCDC141, ERICH1, SLC5A1, B4GALT1, TAF4, TDRD9, TSC2, DUSP3, NXPH1, ZNF468, USP47, HUNK, RAB37
